Paper: PMC3759380
Gene lists read by software from the paper's tables and supplementary files (Rummagene). Names were converted to human gene symbols, whatever the organism studied; row order is not kept.

Column: pone.0072671.s006.doc-0-Protein_hits_in_Fig_4b_involved_in_the_pathway
Caption: = 7.83×10–4, such as the MAPK signaling pathway (p = 2.08×10–3) (Fig. 4c and **Table S3**)  List of 88 protein hits in pathway analysis ( Figs. 4b and c ). The KEGG pathways were listed here only if their enrichment scores were larger than 3 and p-values based on hypergeometric model were less than 0.05 after false discovery rate (FDR) multiple-test correction.(DOC)  Click here for additional data file
Genes (10): MAX MCM2 SMAD4 RXRA CRK E2F3 ARAF RBL2 CAMK2D YWHAE

Column: pone.0072671.s006.doc-0-Protein_hits_in_Fig_4b_involved_in_the_pathway_1
Genes (9): NR4A1 CRK GADD45A BCR MITF YWHAH MCM7 DDIT3 SMAD4

Column: pone.0072671.s006.doc-0-Protein_hits_in_Fig_4b_involved_in_the_pathway_2
Genes (8): PCNA GADD45A NFKBIA PRKACB YWHAE MCM2 CRK NCOA3

Column: pone.0072671.s006.doc-0-Protein_hits_in_Fig_4b_involved_in_the_pathway_3
Genes (8): POLE NFKBIA YWHAH MCM7 HSPA1L PRKCD E2F3 RPS6KA2

Column: pone.0072671.s006.doc-0-Protein_hits_in_Fig_4b_involved_in_the_pathway_4
Genes (7): NFKBIA MAPKAPK3 RPS6KA5 HIF1A RAD51 PRIM1 PCNA
